Paper: PMC11985349
Gene lists read by software from the paper's tables and supplementary files (Rummagene). Names were converted to human gene symbols, whatever the organism studied; row order is not kept.

Column: 41588_2025_2128_MOESM3_ESM.xlsx-STable12-gene_name
Genes (6): B3GAT1 KCNN3 LDAH MMP14 RAB29 TCF7L2

Column: 41588_2025_2128_MOESM3_ESM.xlsx-STable13-GeneName
Genes (843): A4GALT AARS1 ABAT ABCB9 ABCC1 ABCF2 ABHD12 ACADL ACADSB ACOT2 ACP3 ACSF3 ACSM1 ACTN1 ADAMTS2 ADAMTS5 ADARB1 ADCY6 ADGRG1 ADM2 AEBP1 AFF4 AGAP1 AGAP4 AGAP6 AGAP9 AHNAK AHNAK2 AIMP2 AKAP1 AKAP13 AKAP9 AKNA ALG1 ALG12 ALMS1 AMPD3 ANKEF1 ANKLE2 ANKRD11 ANKRD33B ANKRD36 ANKRD9 ANO7 AP3M2 APCDD1 APOL2 APPL2 ARFGEF3 ARHGAP45 ARHGEF18 ARHGEF35 ARHGEF5 ARID1A ARID5B ARL14EP ARSA ARSD ARVCF ASB6 ASTN2 ATF4 ATP6V0E1 ATRN ATXN7L3B B3GAT1 B3GAT3 B4GALNT3 BACE2 BAHCC1 BATF3 BCAR1 BCL7B BCL9L BET1L BICRA BICRAL BLCAP BLOC1S4 BNIP3 BPTF BRAT1 BRD1 BRD10 BRD2 BSPRY BTBD9 BTD BTN2A1 C12orf43 C14orf132 C1QA C1QC C1orf115 C1orf226 C1orf56 C2CD2 C6orf132 C7orf25 C9orf78 CACNA1H CACTIN CALM3 CAMK2N1 CANT1 CAPN15 CARD14 CAV1 CBS CCDC127 CCDC14 CCDC15 CCDC169 CCDC183 CCDC32 CCDC82 CCDC88C CCND1 CCPG1 CD38 CD74 CDC27 CDC42BPA CDC42SE1 CDCP1 CDK19 CEP164 CEP250 CEP89 CERS4 CFLAR CHDH CHMP7 CHN2 CHPT1 CHST12 CHTF18 CIITA CLDN23 CLEC16A CLEC2D CLMN CLMP CLPTM1 COIL COL16A1 COL18A1 COL4A2 COL5A1 COL6A1 COL6A2 COL6A3 COMMD5 COMP CORO1B CORO2A COX19 CPLX1 CPNE1 CREBBP CROCC CRTAP CRYBG1 CSNK1E CSPG4 CTSB CUEDC1 CX3CL1 CYBC1 CYREN CYTH2 DAB2 DAP DBNL DDHD1 DDI2 DDX5 DEMA1 DENND2A DENND5A DEPTOR DHRS13 DHX38 DIDO1 DLX1 DNAJB1 DNAJC25 DNMBP DOCK5 DRD1 DSE DUS1L DYNC2I1 DYRK1A EARS2 EEF2KMT EEPD1 EFCAB12 EGFR EID1 EIF2AK1 EIF2AK4 ELAC2 EMP2 EMSY ENOSF1 ENPEP ENPP5 ENTPD5 EPG5 EPPK1 EPS8L1 ERAP2 ERBIN ERICH1 ERMAP ERN1 ESF1 ETS2 ETV6 EVC EXOC3 EXOC4 F5 FAAP20 FAM110B FAM13A FAM171A1 FAM20B FAM228B FAM53C FASN FAT1 FBF1 FBXL18 FCGR3A FEM1B FHDC1 FIZ1 FLI1 FNBP1 FNIP2 FOXA1 FOXC1 FOXK1 FREM2 FZD1 GALNT2 GAPVD1 GARRE1 GATA6 GATC GIMAP1 GIMAP6 GIMAP7 GJA3 GLB1L2 GMEB1 GNA12 GNA15 GOLGA6L4 GOLGA8A GOSR1 GOT2 GPATCH2L GPC1 GPR107 GPR176 GREB1 GRHL2 GXYLT1 H6PD HDAC7 HELZ2 HIPK2 HLA-A HLA-B HLA-C HNRNPF HOMER2 HOXB13 HOXC4 HPS4 HS2ST1 HS6ST1 HS6ST3 HSPG2 ICAM1 IDUA IFIT3 IGF1R IGHMBP2 IL7R INF2 ING5 INSM1 INSR INVS IP6K2 IPO9 IRAG1 IRGQ IRX4 ITGB1BP1 ITGB5 JAKMIP3 JAM3 JCAD JMJD7-PLA2G4B JPH2 JRK JRKL JUND KANK1 KANK2 KBTBD8 KCNN3 KCTD2 KDM4B KIAA0040 KIAA0513 KIAA2013 KIDINS220 KIF13A KLF10 KLF13 KLF15 KLHDC4 KLHL23 KLHL6 KLK2 KMT2C KPNA1 KRT10 LAD1 LAMC3 LARGE1 LCP1 LDAH LDLRAD4 LEMD2 LIPH LMBR1 LONP1 LONP2 LPAR6 LRP1 LRP5 LRRC14 LRRC20 LRRC32 LRRC8A LRRFIP1 LRRK1 LSAMP LTBR LYN LZTR1 LZTS1 LZTS2 LZTS3 MAGI1 MAK16 MAML2 MAP3K10 MARVELD2 MAX MAZ MBP MCF2L MCM3AP MED16 MEF2A MEGF8 MEOX2 MERTK METAP2 METRNL MFSD6 MGRN1 MICAL2 MMP14 MNMIP1 MOB3B MOGS MON2 MPRIP MRGPRF MRPL10 MRPL14 MRPL35 MRPL43 MRPL49 MRTO4 MSL2 MSL3B MSMO1 MTCL1 MTERF2 MTG2 MTHFR MUC12 MYCL MYO15B MYO1C N4BP2L2 NAA38 NAB2 NACC2 NAPG NCBP2 NCBP2AS2 NDRG1 NECTIN2 NFKBIA NGRN NHERF2 NKX3-1 NLRP1 NLRP3 NOC2L NOL6 NOM1 NOP56 NOXA1 NPDC1 NPLOC4 NRBF2 NSD3 NT5DC3 NTF4 NUDT14 NUP50 NUP62 NWD1 OAS1 OBSL1 OGFOD3 OGFR OSBP OXA1L P2RX1 PAK2 PARD6B PARP14 PARVA PASK PCDH1 PCDHA10 PCDHA13 PCDHA4 PCDHA6 PCDHA9 PCDHB14 PCDHB15 PCDHB3 PCDHB7 PCDHB8 PCNT PCSK7 PDCD11 PDE11A PDE12 PDE9A PDGFB PDPR PDXDC1 PDZD2 PEAK1 PECAM1 PEX11A PFKFB3 PGAP6 PGGHG PGPEP1 PHACTR2 PHC2 PHLDB1 PHLDB2 PHYKPL PI4KB PIGC PIK3R1 PIKFYVE PILRA PILRB PINK1 PIP4K2A PKD1 PKP2 PLA2G4F PLAGL1 PLCXD2 PLEKHA6 PLEKHM2 PLIN4 PLPP6 PMM2 PMPCA PMS2 PNKD PNPLA7 POFUT2 POLR1D POM121 POM121C POTEF POTEG POTEH POTEI POTEJ POTEM PPM1L PPP1R13B PPP1R15B PPP2R2D PPP4R1 PRAG1 PRDM2 PRDM8 PRF1 PRKRIP1 PROSER2 PRPF4 PRR12 PRR14L PRR15L PRUNE2 PSD3 PSD4 PSMG4 PTCH1 PTGFRN PTMS PTPN18 PTPRG PTPRN2 PXDC1 PXDN PYGO1 RAB17 RAB29 RAB3D RAB5A RAB6C RAB6D RABEP1 RAC1 RAI1 RASL11A RASSF2 RBBP6 RBFA RBM19 RBM47 RBM48 RBM6 RCOR1 RESF1 RHOQ RILPL1 RIMS2 RIOK2 RNF4 RO60 ROR1 RORB RPA1 RPL13 RPL27A RPRD2 RPS10-NUDT3 RPS6KB1 RPTOR RRBP1 RRP7A RRP8 RSPH3 RSPO3 RTL10 RTL6 SAYSD1 SCAF1 SCAMP4 SDR39U1 SEC16A SEC31A SELENON SEMA4B SEMA6A SERINC5 SERPINH1 SETBP1 SETD1B SETD7 SFRP4 SGMS1 SGPL1 SH3BGR SH3BP5L SH3RF1 SH3TC1 SHC2 SIL1 SIRAL2 SIRPA SLAIN2 SLC12A7 SLC19A1 SLC1A5 SLC23A2 SLC24A3 SLC25A29 SLC25A36 SLC25A38 SLC30A4 SLC35E2B SLC35F2 SLC35F6 SLC37A2 SLC37A3 SLC38A10 SLC39A11 SLC44A2 SLC45A3 SLC45A4 SLC8A1 SLFN11 SMAD3 SMCO4 SMG6 SMIM12 SMPD1 SMPD3 SMUG1 SMURF1 SNAP47 SNX18 SNX19 SNX33 SNX8 SORBS1 SP4 SPG7 SPINT1 SPON2 SPPL2B SPSB2 SPSB3 SPTBN1 SRC SRMS SRRM1 SSBP3 ST3GAL1 ST6GAL1 STARD5 STK11 STK17A STON1 STON1-GTF2A1L SUMO1 SYT16 SYT17 SZT2 TAB2 TACC1 TAF1C TAF8 TAOK1 TAOK2 TBC1D10B TBC1D16 TBC1D30 TBCE TBL1XR1 TCF21 TCOF1 TDP2 TDRP TECPR1 TELO2 TFAP2C TGFBR2 TGOLN2 THBS1 THEMIS2 THY1 TIMM13 TJP2 TLE1 TMC5 TMCC3 TMED8 TMEM125 TMEM132A TMEM150C TMEM185B TMEM216 TMEM223 TMEM231 TMEM255B TMEM273 TMEM43 TMEM86A TMX4 TNC TNFRSF10B TNS1 TOR1AIP1 TPD52 TPPP TPSAB1 TPSD1 TRAPPC9 TRIAP1 TRIM21 TRIM3 TRIM36 TRIM56 TRIM65 TRIOBP TRIP10 TRPV6 TSEN54 TSHZ3 TSPAN9 TSPYL1 TTC3 TTI2 TUG1 TULP3 TXNDC11 TYMP TYW1 UAP1 UBALD2 UBC UBE2L3 UBN1 USP22 USP36 USP45 UVSSA VANGL1 VCAN VCP VIPR1 VIRMA VKORC1L1 VMAC VPS9D1 VWA1 VWA2 WARS2 WASHC1 WBP1L WDFY3 WDR11 WDR27 WDR43 WDR55 WDR81 WDR82 WFS1 WIPI2 WNK1 WNT4 WTAP XRRA1 XXYLT1 YEATS2 YME1L1 ZDHHC3 ZDHHC7 ZFHX3 ZFP14 ZFP36L1 ZFP41 ZFP62 ZFTRAF1 ZKSCAN1 ZKSCAN2 ZMYND8 ZNF101 ZNF106 ZNF132 ZNF135 ZNF205 ZNF229 ZNF266 ZNF268 ZNF276 ZNF28 ZNF292 ZNF304 ZNF322 ZNF324B ZNF331 ZNF398 ZNF417 ZNF429 ZNF440 ZNF45 ZNF468 ZNF469 ZNF493 ZNF510 ZNF514 ZNF516 ZNF532 ZNF544 ZNF557 ZNF559 ZNF57 ZNF577 ZNF585A ZNF586 ZNF587 ZNF587B ZNF589 ZNF596 ZNF598 ZNF605 ZNF618 ZNF626 ZNF678 ZNF7 ZNF708 ZNF718 ZNF737 ZNF749 ZNF765 ZNF766 ZNF805 ZNF813 ZNF814 ZNF816-ZNF321P ZNF83 ZNF880 ZNF91 ZXDC ZZEF1

Column: 41588_2025_2128_MOESM3_ESM.xlsx-STable18-Gene
Genes (9): FTO HNRNPA2B1 IGF2BP3 METTL16 VIRMA YTHDC2 YTHDF1 YTHDF3 ZC3H13

Column: 41588_2025_2128_MOESM3_ESM.xlsx-STable22-gene
Genes (9): CDKN1B MAP3K1 MYC NKX3-1 PIK3CA PIK3R1 PTEN RB1 TP53
